Paper: PMC9937440
Gene lists read by software from the paper's tables and supplementary files (Rummagene). Names were converted to human gene symbols, whatever the organism studied; row order is not kept.

Column: v1.xml-Table_2-Unnamed_0; v1.xml-Table_3-Unnamed_0
Genes (11): ADM, CD5L, CRP, DPP4, EFEMP1, FBN1, GDF15, MPO, PON1, SELP, TIMP1
